Source: Rummagene, which extracts columns of genes from supplementary tables. Genes are given as human symbols even where the study used another organism, and not in the table's order.

Genes (1767): EIF4E3, XPO6, OAS3, NOL7, POU5F1, GSPT1, LLPH, HLTF, IPO5, TRIM71, NOSIP, NARS2, YBX2, SNRNP25, TUT7, SNRPA1, TFIP11, SRSF6, IGF2BP3, SART1, SON, DHX30, RPL5, MRPL35, QKI, FARSB, AARS1, ENDOU, TAF9, TRMU, SLIRP, THUMPD3, ERN1, EEF1D, TRMT5, ZC3H12B, SURF6, NOLC1, GEMIN4, NOC4L, NANOS3, TUT4, UCHL5, POP1, EIF4A1, DIAPH1, LSM3, SEC61B, ADAD2, SND1, RIOK2, CALR3, RPL7A, HENMT1, PPARGC1A, CCDC124, ZC3H12D, TRMT1, DDX39A, DDX18, PRPF4, DNAJC21, PIWIL3, STK31, IFI16, KHSRP, HEATR1, RPL37, PKM, AFF2, TDRD3, NFX1, UBE2I, TARS1, ZCRB1, RPS15, MRPS28, SMN1, RPL39L, MATR3, SNRNP27, ADAT2, RANBP2, GOLGB1, POLR2K, RBM7, PIWIL2, RPN1, DIS3L2, NXT1, R3HCC1L, ZCCHC2, PUS3, HDGF, PARN, SMG8, MSL3, ILF2, SLTM, RPSA, MRPL43, SEC63, TRAP1, HBS1L, TAF15, EIF5A2, MARK2, DKC1, UPF2, SYNCRIP, PRPF40B, SAMD4A, PRPF31, CDK9, NOVA2, ERI2, NOC3L, EXOSC9, AARS2, CHD2, SNRPF, PRKRA, ATXN1, RPL10L, PPIG, SRSF10, NANOS1, UTP20, ENOX1, ZCCHC9, INTS8, C4BPA, DDX59, RPUSD1, DHX38, HSP90AB1, BICC1, TSR1, RNASE10, RPS8, RNH1, SMG9, P4HB, PPHLN1, MRPL20, RCL1, NUP153, DHX35, FUBP3, IPO11, NOM1, ANG, PRPF40A, SF1, DHX37, DDX25, USP10, DDX39B, RTF1, ALKBH1, APOBEC1, PDCD11, GPATCH8, UTP25, WDR43, FUS, SMNDC1, TERT, FAM120B, RNASE13, RRP15, MRPS35, KMT2C, SETX, DDX19A, LGALS3, FDPS, OAS2, SRRM4, ILF3, RPL26L1, PARP12, SNU13, MTCL1, MRPS16, SETD1A, SRFBP1, HNRNPDL, THOC1, EIF4B, EIF4G1, MRPL13, CARHSP1, ABT1, CAPRIN2, NSUN7, MRPL3, EEF2, DDX6, THOC5, MRPS21, FUBP1, USO1, RUVBL1, LRRFIP2, NSUN3, MTIF2, NSA2, SAP18, TEFM, HSPE1, ISY1, CLK2, DZIP1L, WBP4, HNRNPL, RBM41, GEMIN2, MRPL42, CMTR2, RNMT, KHDRBS2, ZC3H15, CSDE1, MVP, LONP1, SRSF11, TDRKH, KHDRBS3, PPARGC1B, EEF1E1, THG1L, DDX60L, CRYZ, PTPN1, CNP, EXOSC1, INTS4, SLC4A1AP, EIF2AK3, CTU2, UNKL, RO60, EXOSC2, RPL22, CELF3, PTBP1, NXF2, MRPS6, APOBEC3H, REXO2, RPS14, SRSF8, SNRPG, RPS5, MTG1, SIDT1, MRPS33, FTO, BARD1, SREK1, FTSJ1, NOP2, RPS21, KRI1, RPS4Y1, NELFE, XPO1, PPIB, NUP35, CWF19L1, PNO1, EXOSC4, SNRPC, LYAR, DIS3L, RNF113A, RBM5, NAP1L4, ZC3HAV1, PSMA6, DDX42, MRPS14, MIF4GD, RNASE4, CLASRP, RPL23, MTERF4, MTRF1L, SRSF12, LSM14B, TPR, RIOK1, CLP1, KARS1, APOBEC3D, EIF3C, LAS1L, MRPS12, FLNA, NPM2, DDX46, EEF1G, NSUN5, HEXIM1, EIF4A2, HNRNPH1, RBMXL1, POLR2A, RBM12B, H1-2, SRRM2, RNASE11, CLK4, RPL12, UTP11, SMG7, DUS3L, BOLL, PABPC5, HELZ, ENOX2, KHDC1, RBM8A, TEP1, TRNT1, PUM3, GRN, APOBEC2, EARS2, RBMX2, PHF5A, GPATCH1, AGFG1, KRT18, NPM1, TRIM39, INTS6, DQX1, RAN, RPL41, TRMT10C, RNPS1, SF3A1, SKIC8, ZNF622, GEMIN6, MPHOSPH6, RPS19, PAIP2B, EEF1B2, MECP2, PIH1D2, TOE1, SEPSECS, U2SURP, ZC3H11A, DNAJC17, PTGES3, BOP1, RPL36, COL14A1, PRDX1, RNPC3, RBMS3, URM1, PELO, SNRPN, MOV10, MRPL17, FBLL1, DCD, TSR2, CLK1, EIF4E1B, RPL38, ZCCHC13, SRP72, PARS2, EDC4, RPS11, TRMT11, LSM4, MRPS18C, MRPS30, SAMD4B, ACIN1, UTP4, RPLP0, DHX33, HNRNPA3, SMAD2, GFM2, TSLIG3B, DEK, DHX29, MRPL37, DDX28, WDR75, DDX31, HNRNPM, DDX24, RECQL5, PHAX, PNRC2, NCBP2, IARS1, PAPOLG, MRRF, MRPL53, TRUB1, CCT6A, UBAP2L, UBA1, RBFOX3, SFPQ, U2AF2, HNRNPU, UPF3A, KRR1, PCSK9, ATXN2L, DYNC1LI1, SCAF4, RPL4, RPL19, SLC35G6, RPL9, AATF, RNF113B, MOV10L1, HNRNPH2, EIF1B, RPF1, RAE1, NOP10, CFAP65, LSM10, CIRBP, CEBPZ, SHQ1, NOP9, SYNE1, RPS20, ABCF1, INTS1, RPL21, SAFB2, ELAPOR1, C14orf93, MRPS31, USP39, C1orf35, SFSWAP, PUS1, AGO1, STN1, XPO5, QRSL1, DRG2, SRRM3, DDX1, MRPL38, NAT10, PTCD1, SF3A3, CLK3, RPS15A, GNL1, FNDC3A, ZNF239, SPATS2, HMGB1, PUSL1, RPS9, MRPL50, TSEN54, BYSL, TES, H1-5, ZC3H12C, RAVER1, MRPL57, PATL1, SLC16A3, DNAJC2, BZW2, NOL6, MRPS18B, NOB1, LRPPRC, SRP68, DHX40, OASL, L1TD1, RPS28, GAPDH, SMAD6, UBA52, FASTK, FSAF1, TSR3, RBM44, HBP1, LARP7, CPEB2, DAZ3, SRP19, POLR1G, ZCCHC3, TRIM25, EIF3E, TOP1, DZIP3, RPS3, EIF3G, POLR1E, FYTTD1, EIF3I, SF3B3, YBX3, OAS1, YARS2, CASC3, MRPS23, ZCCHC8, CCT4, ERN2, ELAVL4, POP7, MEX3B, DYNLL1, EWSR1, MKRN3, ALYREF, RBM22, RPL31, NONO, EIF2B2, GANAB, WDR36, RPS24, CNBP, POLDIP3, METTL5, IMMT, PPP1R8, AFF1, SSB, RPS3A, MRPS17, CSTF1, MDH2, EIF2D, RPL14, NPM3, RAVER2, PAIP2, SRP9, ADAR, DCP1A, MRPL55, ISG20, VARS1, NUDT16L1, UTP23, DSP, R3HCC1, DDX60, RRP9, IMP3, DNAAF2, RBFOX1, FAU, MRPL23, NSUN2, MAEL, METTL2A, NUFIP2, MTRFR, DGCR8, MRPS25, POLR2J3, GRB2, TSN, IREB2, CAVIN1, MRPL12, SNRNP200, IFIT5, PDIA4, JAKMIP1, FARS2, MRPS7, PATL2, APOBEC3F, RBM18, CCDC9, ZC3H4, URB1, CNOT9, RPL10, CSTF2T, PABPC1L, RNASE12, MSI2, SRSF1, DDX51, SNRNP70, DENR, TSEN2, FNDC3B, MRPS2, DNTTIP2, NSUN4, TDRD7, DHX9, EIF4E2, ZC3H12A, MAZ, WDR6, RPL26, UBAP2, RBM38, GPATCH4, SORBS2, MRPS15, ZC3H18, TASOR, NXF2B, SUPV3L1, STAU1, H1-0, MRPL40, MTPAP, RBM34, EXO1, SRSF5, PHRF1, MRPL30, DDX56, UNK, PABPN1, NAF1, ZYX, AEN, FASTKD3, EIF2B1, EIF3H, DDX3X, NXF3, RBMY1F, ZC3H10, TSEN15, EZR, RPLP2, TRMT112, TRMT2B, TLR8, TYW3, ARCN1, ELAVL2, ADD1, MYEF2, PRKDC, MRPL58, AGO2, DALRD3, NIP7, MRM3, NKRF, TFB1M, PUS10, MRPS5, RTCA, PPRC1, ZC3HC1, TRIT1, TRMT13, DUT, TARS2, HNRNPUL2, PNPT1, APOBEC3B, XPO7, U2AF1L4, PCBP4, RPS6, CWC15, AKAP8, PABPC1L2B, APOBEC3A, GTPBP4, DDX17, DICER1, SRRM1, COA6, HARS2, HNRNPK, METTL14, LSM7, ANXA2, RPP25L, SNRPD3, PURB, TDRD10, DAZ2, RPL35, RARS1, AKAP1, NARS1, ZC3H3, ADAT1, GTF2F1, PLRG1, RBM42, RBM10, STXBP1, NOP16, BCCIP, HSPA9, ALKBH8, EFTUD2, TLR3, HFM1, RPL27A, SLBP, DDX52, U2AF1, PIWIL1, MRPS18A, SNIP1, PRORP, RPP40, LRP1, DHX36, NAA38, PNLDC1, RTRAF, CMSS1, INTS3, SNRPD1, KHDRBS1, PPIL4, APTX, GSPT2, PCBP3, RPL11, RPS23, RPL23A, ZMAT3, RBM15B, IPO7, EIF2S2, PNN, NOP56, CCNT1, IMP4, LSM2, RPL22L1, DDX19B, NCBP2L, TNPO3, RBM27, KIF1C, RPS4X, RNASEH2A, DHX34, SMAD5, ZNF638, IFIT1B, TXN, LTA4H, NSUN6, STIP1, RNASE9, POLR2F, SSU72, EIF1AY, HSPA8, NGRN, R3HDM1, PCF11, NUDT16, THOC7, MBNL3, GTPBP3, SMAD3, EXOSC10, HNRNPA0, CCAR1, PTCD3, PA2G4, GLRX3, EEF2K, CRKL, MARF1, SERBP1, AKAP17A, POLRMT, LUC7L, TOP3B, CNOT7, ZGPAT, ABCE1, FBXO17, TARBP1, RPUSD3, TARBP2, PTRH2, FLYWCH2, RBMY1A1, MRPL1, POLR2J, NXF1, DROSHA, ELAVL1, ADK, PRPF19, RPS19BP1, ADARB1, ZFR, FCF1, IPO9, YTHDC1, DDX4, AGGF1, GTPBP2, NOVA1, EEF1A2, NOL11, DHX58, SMAD4, RNASEH2C, SMG6, RECQL4, TMSB4X, CCDC9B, SART3, RPP21, NME1, ZNHIT6, CSRP1, RUVBL2, LARP4B, RPL28, TRIM56, ANGEL2, ZNFX1, RBM3, PABPN1L, LARP6, EBNA1BP2, IPO8, CNOT4, DDX20, RBM14, CPEB1, PABPC1L2A, LRRC59, EIF3D, RNASE7, HADHB, DRG1, SARS2, SCAF11, SLC25A5, MRTO4, MRPL47, EIF2AK1, NLRP11, SAFB, SRSF3, TTF2, GPATCH11, TRNAU1AP, EIF2B3, MRPL34, LARP1, TDRD9, PSMC1, RBM39, SSRP1, ESRP2, POLR2J2, PTBP3, BTF3, SBDS, IPO4, ZNF768, TRMT44, TCOF1, EIF4G3, EIF4A3, BCLAF3, REXO1, RBM11, POLR2D, MRPL41, GLE1, SUGP2, SNRPA, SPEN, PCBP2, RBM46, MRPL48, DCPS, SUB1, RSL24D1, RPL13A, EXOG, NSRP1, XPOT, DDX3Y, RNASEK, CPSF4, THOC2, RANBP17, RBM26, EEF1AKMT2, THOC6, DDX27, MTO1, RPP14, RBPMS2, BRCA1, ADAT3, RCC2, HSP90AA1, PHF6, TBL2, PUM1, TFRC, MTREX, RTL3, RBMY1D, MRPL36, EXOSC6, TYW1, HNRNPA1L2, NQO1, PURG, TSNAX, SNRPB, HINT3, FBL, DAZ4, RPL15, ENDOV, RPL30, RPL13, PABPC1, AARSD1, TENT4B, G3BP2, PPP1R10, MTFMT, SWT1, TNRC6B, TRIP6, ACAA2, TNPO2, RPL3L, MCTS1, INTS2, MRPS26, ZCCHC7, SRSF7, PUS7L, ZNF473, EIF3L, RSRC1, PRIM1, INTS9, INTS11, SETD1B, MRPL14, RNASET2, SKIC2, HNRNPLL, EDC3, SECISBP2L, BST2, LUC7L3, MRPL49, CPSF3, RPGR, POLR2G, SMG5, SRBD1, RPL39, DHX16, EIF2B4, CARS1, XRN1, RPL34, DHX15, PPIA, POLR2I, POLQ, DHX32, SUPT5H, IFIT1, NOL9, CPSF4L, PLEC, AKAP8L, ZNF598, ZCCHC24, MTIF3, G3BP1, RBM47, AICDA, LRRFIP1, WDR46, TENT2, PABPC4, POP4, ZNF326, APOBEC3C, EZH2, TYW5, EEF1A1, RC3H1, LARP1B, EIF2A, RANBP6, DUSP11, MEX3D, RBM48, ZC3HAV1L, NR0B1, TRUB2, GEMIN5, GFM1, RPS27, RBM12, ESRP1, GATB, PEBP1, MRPL28, UHMK1, ENO1, MRPL44, N4BP1, EIF3B, RPS17, RPL32, RDM1, MRPL15, AHNAK, XRCC6, ARHGEF28, MRPS10, ESS2, NUTF2, NUP42, YWHAZ, TDRD15, ZFP36L1, THUMPD2, TDRD1, MAP4, MRPL45, SF3B6, RPUSD4, NYNRIN, METTL1, MAGOHB, LENG9, RBFOX2, NOL3, EIF4E, ASH1L, TPT1, PDIA3, HNRNPC, ZCCHC17, MRPL16, CD2BP2, GUF1, TRA2A, UTP3, PARK7, CNOT8, FSCN1, NUDT21, PSTK, RPS13, CARS2, SMAD1, SF3B5, RBM23, S100A16, POLR3E, METTL16, CTIF, SF3B1, TRMT6, EIF2S3, GPANK1, LARP4, LSM14A, NOA1, RNF17, RPS16, METTL25B, REPIN1, XRN2, PTRHD1, EXOSC8, RPL24, SSBP1, DAZL, DNAAF6, PAN3, ALDH6A1, ZFP36, FAM120C, RRBP1, CCDC47, APOBEC4, BAZ2A, NUSAP1, AQR, DCP2, TENT4A, GRSF1, RPS18, FKBP3, KGD4, SUPT16H, RNASE3, AUH, DCAF13, LSG1, MAGOH, R3HDM2, UBTF, GTPBP10, CHD3, HERC5, SF3A2, MKRN2, TSFM, KHDC1L, TWF2, NOP14, RNASE1, BUD13, AGO3, HTATSF1, MRPL52, RPUSD2, SCAF1, CWC22, CCNT2, CSDC2, CELF6, NXT2, NUFIP1, HNRNPCL1, DCN, TSLIG3C, RPP25, EDF1, THUMPD1, INTS5, FXR1, RRP8, PSIP1, BLM, RPS27A, CSTF3, RPS10, EED, SEC23IP, UTP14A, RIGI, GCFC2, DUS2, SAMSN1, DHX57, MRPL21, ERI3, IGF2BP2, TCERG1, RPS29, DAZAP1, RPL36AL, USB1, RPL37A, MRPS11, MTRF1, RPS26, AIMP2, AFF3, WRN, EIF3K, MEPCE, ZC3H8, HNRNPD, DCP1B, TUT1, ATXN1L, NOL8, SPOUT1, PINX1, DYNC1H1, FRG1, RBMS1, RBM45, CDC5L, PPIE, SYF2, RBM28, FTSJ3, PYM1, HSPD1, C1orf52, RACK1, TSEN34, MRPL2, PTBP2, CNOT3, HABP4, ZRANB2, FASTKD5, RPL29, MRPL39, IFIT3, RBMX, SNRNP40, TNS1, TDRD5, EXOSC7, METAP2, UTP14C, RPP30, TRIM21, SNRPD2, PQBP1, HNRNPUL1, SRSF4, DIS3, IFIT2, EIF5A, MRPL9, YRDC, RRP12, RPLP1, MEX3C, SMAD7, TRMT61A, DAZ1, AZGP1, CPEB3, APEH, UPF3B, SF3B2, LSM11, RRP7A, CDC40, LGALS1, ZFC3H1, YWHAG, RBM17, NOP53, H4C8, YTHDF3, RIMS1, MRPL27, WARS2, MRM1, RAMAC, WDR5, UBFD1, RBMXL2, AIMP1, RPL10A, AAR2, GTF3A, RPL3, METTL3, RPS12, REXO4, SPATS2L, CELF2, STRBP, HNRNPF, RBM33, ACO1, FKBP4, PRRC2B, DNMT3B, MKI67, TNPO1, PEG10, NIFK, NHP2, CWC27, EPRS1, IARS2, SRSF2, AFF4, ASCC1, RBM19, ANKHD1, RBBP6, PLD6, CCAR2, TUFM, HMGB2, WARS1, MRPL46, SUGP1, RNASEL, RBMY1E, RPL7, DDX49, URB2, BMS1, PKN2, SETD7, CNOT6, KHNYN, MTHFSD, HSPB1, AGO4, ATP5F1A, CNOT2, LARS2, ZNF385A, PRPF39, MYBBP1A, DPPA5, CACTIN, HNRNPR, HNRNPH3, C1QBP, GNL3, INTS12, IMPDH1, EIF3CL, LSM1, SNW1, CDC42EP4, TRMT1L, TNRC6A, STAU2, SERPINH1, YWHAE, SARNP, IGHMBP2, ZC3H7B, ZC3H7A, CTNNA1, DIMT1, PABPC4L, TGS1, TNRC6C, NCBP3, SRRT, VARS2, ALKBH5, PIWIL4, IFIH1, FARSA, ZRSR2, NCBP1, BCLAF1, BAZ2B, CNOT11, RTCB, MRPL22, PRR3, WDR3, SRSF9, RNASE6, CCDC86, TOPAZ1, MBNL2, PUS7, MRPL18, CAST, PARP4, ERCC3, CPSF2, RPS2, PARP1, UTP15, MKRN1, XAB2, EIF5, ELAVL3, TIA1, NOL12, EMG1, ZNF346, CPEB4, RPL18A, GTPBP1, HELQ, GTSF1L, MRPL54, SLC3A2, CMTR1, SAMHD1, RBM43, MRPL51, DDX43, USP36, PTCD2, CSTB, GPATCH3, RBM4B, RC3H2, ZC3H6, PWP2, PABPC3, HUWE1, PURA, PCBP1, DNMT1, TLR7, RBMY1B, DARS2, QTRT2, MTDH, EIF5AL1, XRCC5, RPL36A, MARS2, TRMT10B, ADARB2, RCC1L, MRPS27, TST, PAN2, GATC, CHLSN, ELAC1, RSL1D1, SRPRA, ZC3H14, YARS1, KAT8, TRMT10A, NUCLEOLIN, MRPL10, RNASEH1, S100A4, ELAC2, GAR1, RPL18, PRPF3, TDRD12, SRA1, ADAD1, APEX1, ARL6IP4, RPL8, XPO4, RBM20, ATXN2, POLR2L, RBM25, STRAP, EEFSEC, GPATCH2, EIF2S1, NOP58, TARDBP, TRMT61B, SLU7, RPS25, PRPF38A, DDX5, MAK16, TEX13A, PAPOLA, EIF1AX, CWC25, RNASE8, MFAP1, SNRPE, EIF2AK2, EIF1AD, METTL2B, RBMY1J, SRP14, DARS1, KNOP1, YTHDC2, GTF2E2, SNRNP48, KTN1, RBM15, CELF4, NOC2L, SUZ12, TYW2, HELZ2, FAM32A, DDX21, RPL17, RNASE2, RIDA, PDE12, CLNS1A, CNOT10, PUM2, SNRPB2, MRM2, TFAM, TARS3, RTN4, LUZP4, DAP3, C1D, MBNL1, RNGTT, HDLBP, GRWD1, MRPL24, EIF3A, EIF3M, TIPARP, ZMAT5, NVL, YTHDF1, CPSF6, PDCD7, ZC3H13, LSM5, RALY, RECQL, ESF1, RPL7L1, RPS4Y2, PIH1D1, DBR1, ZFP36L2, DDX10, CAPRIN1, TRA2B, GNL3L, SECISBP2, HARS1, DDX50, RRP1, PSPC1, INTS10, CPSF1, LCMT2, EIF4H, MRPL33, PRPF38B, EIF3J, SF3B4, SUPT6H, PTGES3L-AARSD1, ARHGEF1, RPP38, MRPS34, EIF2AK4, DDX23, TDRD6, SUPT4H1, MRPL32, RBPMS, WDR12, CALR, RRP36, WDR4, RBMS2, PTRH1, POP5, EIF4ENIF1, MSI1, CELF1, ZMAT2, ASCC3, DXO, FASTKD4, MEX3A, KPNB1, UTP18, CKAP4, LIN28A, EIF5B, DDX41, DDX53, RNASEH2B, SYMPK, PSMA1, SCG3, FANCM, ASS1, DDX55, HEXIM2, SUMO1, CHERP, FXR2, ETF1, RDX, MRPL4, ANGEL1, RPS27L, RBM6, ZCCHC14, GEMIN7, HNRNPA1, EIF1, RP9, SIDT2, SMG1, QTRT1, TIAL1, LSM12, FMR1, MRPS24, EIF6, PPAN, DHX8, CANX, EXOSC5, EIF4G2, TRMT2A, LARS1, CPNE3, PPWD1, SRPK2, UBE2L3, PRPF6, CCDC137, ZNF579, CDK5RAP1, TENT5A, WRAP53, TRDMT1, SRP54, RARS2, POLR2E, PAPOLB, TXNL4B, RRS1, UTP6, DMGDH, CTU1, NMD3, ZNF106, PSMD4, CSTF2, EIF2B5, PPIL3, PPIH, CISD2, LUC7L2, BRIX1, C11orf68, ALDH18A1, NDUFV3, HNRNPA2B1, YTHDF2, CELF5, NANOS2, MPHOSPH10, ZFR2, SUCLG1, GEMIN8, BCDIN3D, CWF19L2, RPS7, ATP5F1C, PRPF18, GTSF1, FAM120A, EIF2S3B, RBMXL3, PRP4K, TBL3, DUS1L, UPF1, IPO13, INTS7, ANKRD17, HSPA1B, THOC3, SCAF8, PIN4, MRPS9, PUF60, CHTOP, ERI1, NOCT, NGDN, PRPF8, MRPL19, DND1, PES1, NOL10, CPSF7, RBM24, APOBEC3G, YBX1, ERAL1, CORO1A, RRP1B, ACTN4, CCDC59, TPD52L2, GNL2, RPL35A, DDX47, FIP1L1, FASTKD1, SMN2, LSM6, CNOT6L, KIN, RPL27, RPL6, ISG20L2, MRPS22, POLR2B, RIOK3, FASN, PRRC2C, SNTB2, EXOSC3, SNRNP35, GPKOW, RPF2, API5, PAIP1, MRPL11, TFB2M, C2orf15, WDR83, TXNL4A, LIN28B, LRRC47, RBM4, BZW1, DZIP1, HNRNPAB, SNUPN, PDCD4, IGF2BP1, INTS6L, TCF20, NAA15, DDX54, POLR2H, DUS4L, THRAP3, ENDOG, XIRP1, CNOT1, TSLIG3A, FASTKD2, RALYL, CRNKL1, SMAD9, TRPT1, FDXACB1
Column: supp_074856.120_Supplemental_TableS1.xlsx-Brannan_et_al_annotated-A1CF
Caption: Supplemental Material

Genes (1902): SRPK2, FAM120A, EEF1D, APOBEC3B, SEPTIN5, ARMCX3, SYNCRIP, DUSP3, YTHDC1, SRFBP1, CDC37, RPAP3, EIF4A3, GTPBP4, MRPL21, GTF2E1, NOP16, PIN4, ELAVL4, PDCD4, USP42, PDP1, USP9X, FSTL5, GBA2, STAU1, LRRC28, SKA2, PFKFB3, CTNNBL1, MAGEB4, MRM3, ZNF142, RSPO1, PLEKHS1, KIN, MRPS35, WDR75, NAA15, HYPK, KDM6A, TENT2, UAP1, CNOT11, NCOA5, RPP14, FARP2, HJURP, TRAF4, CENATAC, ZNF638, IAH1, INTS3, PABPC4L, WDR12, DRAP1, FOXP4, ATXN1, MRPS30, MRPS21, SF3B5, TRMT61A, ZNF483, ZNHIT3, WDR46, UTP4, H1-1, POLR3H, EZR, RPL19, ZNF622, POLR3G, ILKAP, U2AF1, RPL36AL, ZNF672, MECP2, POP1, RPL8, PPAN-P2RY11, DDX56, LSM14A, SREK1, SARS2, ZNF816, U2SURP, LIN28B, RPSA, ZC3H11A, DPCD, MTRES1, GIGYF2, PHF10, FOXRED1, RANBP6, GBP7, SNRPG, WRAP73, PDE2A, DDX28, ASH1L, MSN, TXNL4A, RPLP1, GADD45B, C1D, NIFK, IGF2BP3, SMN1, RANBP3L, EIF3C, MAP1A, SCAF4, SRSF9, MITF, DHX40, INIP, RACK1, GPC6, NOC2L, MAK16, DHX8, POLR2H, AJUBA, NGRN, LDHAL6B, C20orf96, FBXO15, GREB1L, NOP14, NECTIN4, MRPL50, RPSA2, TRO, AK4, ZNF93, EIF2B5, IFRD2, EIF4G1, MYCBP, HARS2, RTL9, DUSP11, SETMAR, FRMD8, SESN2, GCLC, RANGAP1, SENP3, SNRPA1, C1orf162, CWF19L1, VDAC2, PNPT1, RPS3, LARP1, ZNF419, PABPC4, PRP4K, ZNF571, PRRC2C, HNRNPUL2, POP4, U2AF1L4, MLLT11, POLM, SRSF12, NARS2, MORC2, ACOT6, RBM22, HELZ2, MDK, GZF1, EXOG, LYPLA1, GFM1, ZFP62, PLEK, CACTIN, SPINDOC, RPS25, DDX25, SAFB, WDR53, BYSL, RBM15B, TOB1, FAAP24, RPS21, GPATCH1, IFRD1, RPL11, NPM3, DGCR8, HSPD1, RRP9, SETD9, EXOSC7, MAGEC2, NARS1, EIF5B, MRPL35, ATN1, RPP21, PWP2, KPNA4, TRPC5, HERC5, RBBP5, GAPDHS, NPM2, ANG, RALY, CASQ2, RAI1, KPNA3, RPS28, ALG13, METTL1, EFHD2, SNRPC, DNAJA4, TRMT10C, ERI3, TTC19, BAG1, MAP2K1, ACTR5, SRP19, MATR3, THAP12, ACTN3, ENO2, ATXN2, HSD17B13, GATD3, RPS10, SMCO3, CNBP, CPSF3, NUP62, FCGR2B, YWHAB, RRP7A, ETF1, SNRPB, PTPMT1, CSNK2A1, PDE1C, GTPBP10, SENP6, SRSF11, PATL1, LRRC56, QTGAL, TMEM182, POLR2E, HROB, CXXC1, RPS11, C8orf82, RNGTT, TMED8, TOPORS, POLG, THOC6, IGF2BP2, MTO1, RPF2, RPS24, RBMS3, SAE1, RBM10, MMAB, NUDT21, TTF1, BAZ1B, CENPC, LSM1, CCNT2, CWC22, RPL7L1, PABPC3, TET2, MRPL15, CEP128, RDX, GNPNAT1, RMP64, TXNL4B, DHPS, SFSWAP, GNL3, C8orf33, SOS1, FGF20, GEMIN6, CCDC12, LSM14B, DDX41, HDHD5, RPS3A, PPEF1, RPS15, TRIM71, RPP30, CCAR1, EIF4E3, LTV1, CDK9, EDC4, EXOSC1, RBM34, METTL17, JARID2, PCMTD1, NAF1, RNF41, MAGEE2, ZNF707, PRPF3, TBC1D1, PHAX, PPIE, EZH1, TEN1, PRPF8, CCN6, KMT2A, IK, DHX57, ZBTB24, HNRNPF, PELP1, CELF5, MRPL16, TP53BP1, ZNF184, POLR2I, SETD3, CTIF, CSTF1, NKX2-5, MAGEB10, PRPF4, NXF2, PNN, COIL, MTFMT, PPM1F, ZNF16, PHPT1, ACSS1, MRPL17, HIBADH, CDKN2AIP, SLTM, ZC3H3, TTC12, CSTF3, TPD52, SF3B4, C1orf52, DAXX, SUPT6H, NAA50, TOMM34, DDX42, MRPL46, TCOF1, MBLAC1, DARS2, ABCB1, MPHOSPH6, PPARG, LARS2, LONP1, MRPL42, CMAS, PTCD3, CARS2, FAM120B, EIF3M, INO80C, NHERF1, SMAD1, RBM11, NSRP1, H2AC20, RBM45, ESRP1, POLR1C, SRP14, APOBEC3A, NOC4L, BUD13, NOC3L, SARNP, TUT7, FAHD2B, RBMX2, ZC3H14, EIF1AD, FMR1NB, ZNF689, ZNF888, BCL2L2, ZXDC, PABPN1, CFAP20, RNASEH1, POLR2B, SLC4A1AP, MARS2, ZRANB2, FRMPD2, RBMX, CLASRP, RAB11FIP1, DENND4B, ZNF22, LYAR, ZNF106, HNRNPK, ELAVL3, MYBBP1A, SUPV3L1, MTREX, GTF3C5, TTC29, EIF3B, HIBCH, ZNF133, RPL13, PAK1IP1, TOB2, PITHD1, BCCIP, PREPL, NOP58, THOC1, BEND7, ILF3, ENAH, METTL22, PDCD11, RPS20, VRK1, INO80E, GMPS, DIDO1, AXDND1, NUCLEOLIN, RPL32, WDR3, INO80D, FRK, CDC123, IARS1, PRMT7, IGHMBP2, TCAF1, FOXA3, SF3B3, BRD2, MRPS27, EEF1A1, GLS, MSI2, WDR43, RFX5, GCM2, CPSF7, CARS1, YBX3, LETM1, RPRD1B, NLGN4Y, GEMIN5, NUTF2, CNOT8, PRPF19, MOV10, RBMS1, CST3, GEMIN7, SRP54, TSEN15, ZNF140, ALDH8A1, SPIN1, DDX55, QKI, SLC25A39, TGS1, RRP1B, RIBC1, NXF2B, SET, RBM7, TCEAL2, SNU13, PCLAF, MEPCE, RPL5, RMDN1, CTDP1, H2AC11, SLC25A44, BOP1, DHX16, RPL29, SMIM8, TIPE2, DHX33, ZNF420, DCP1A, ECD, RBM4B, PRORP, ELAC2, RECQL5, ZNF331, SNRPF, SIRT3, HNRNPC, ZNF324, WDR33, SART3, DCP2, CHORDC1, MRPL40, MB21D2, THUMPD3, ZSCAN25, EEF1AKMT1, OPN3, ZNF346, ACAA2, LEO1, NAA38, SNRPA, CHCHD10, DNTTIP2, RRP1, SLC44A2, RPL7A, DBF4, UTP14C, SUCLG1, CYP19A1, SZRD1, ZC3H15, RPL31, ARL13A, RTN3, KTI12, ZBTB11, NOL11, NOP53, MRPL28, RPS14, OXNAD1, NSD2, TRMT112, MCTS1, SYF2, FCRL2, SUPT5H, NPDC1, TRMT1L, EMG1, INTS11, RBM28, MTG2, CFAP52, ROPN1B, FYTTD1, PNO1, ZNF501, DDX19A, FARS2, MRPS11, UTP3, CFAP47, ATP2C1, QRSL1, SRSF5, CMTR1, POLA1, ZBTB48, SNRNP35, DPP8, MAMDC2, GPKOW, RPS8, REPIN1, TSLIG2, SRSF8, AFF4, RPF1, FBXO31, EIF4EBP2, IL6ST, LILRA3, PHF1, SEC24D, OPRPN, WDR83, PCCA, RPS27A, EIF2B1, TSEN54, RBIS, TARS3, SRPK1, RBM15, H1-2, RPUSD3, ZC3H10, HEMK1, HNRNPL, GFUS, NME8, AIMP1, SNRPD2, TBCE, SPR, ARHGEF2, BCDIN3D, CASC3, PDCD2, RBPMS, RSL24D1, DELE1, DDX52, TINAGL1, TRAF3IP2, SBDS, PAQR5, NOVA2, RPRD2, PSRC1, TSFM, FXR2, GALNT1, AUH, RBM4, ALKBH7, ZNF777, OXSR1, HTRA2, METAP1D, GATC, EIF3K, RPL23A, CCDC59, RBMS2, ABHD12B, PROSER1, ADAT3, SPRYD4, RPL34, SF3B2, NAP1L3, CNOT6, OSBPL5, RPUSD4, CPSF6, BOD1L2, ZNF574, IFT80, MRPS31, ALDH5A1, DAZAP2, ATXN2L, FAM32A, NUFIP2, PTCD1, PIGH, PUM2, RPL4, TBC1D3F, EIF3J, ZGPAT, ISY1, SRBD1, RPS5, SCAF8, RRS1, DNAJC14, DCP1B, WDR25, RPL3, TOE1, TRIM43, CCDC9, KPNA2, PACSIN2, MRPL22, TBXAS1, FGF3, ZNF490, CPSF4, POLR1A, BUD31, RPP38, BAAT, STRAP, FCGBP, TIMM13, NKAPD1, PPIL4, HELZ, EBNA1BP2, ZC3H13, LNX1, PARP4, AQR, IGF2BP1, ABTB1, FCRL3, SKAP2, LARS1, DRG1, CCNT1, DBT, PUM3, THAP7, TFIP11, EIF4G3, EDC3, S100B, UBE2T, PUM1, FAM199X, MSLN, BTG3, CPSF2, EIF4A2, SACK1H, DENND2D, GIMAP8, IFI35, WTIP, HNRNPA1L2, ZNF317, FASTKD2, STING1, SDCCAG8, MORN3, CNOT12, EPB41L2, ARL6IP4, SSB, IBA57, RBPMS2, ZMAT5, ZNF431, PAIP2B, RSPH9, FGF8, UBTF, GPBP1L1, UTP14A, ACIN1, POLR3F, MRPS28, LUC7L, RBM6, SH2B2, E4F1, UBE2I, ACAA1, CLK1, DDX24, EIF4E, USP15, ANGEL2, NOVA1, PRKRA, RIOK1, ZNF629, MMADHC, PSMC3IP, PTGR2, SNRNP48, RGPD3, CPEB1, AKAP17A, MRPS22, LUC7L2, GOT1L1, NADK, CNOT7, RRP12, RPS9, RFC1, METTL2B, LRRC23, SRRT, SAMD4B, APBB1IP, KCTD14, RNH1, CPAP, WDHD1, JMJD6, ZC3H8, LGALSL, ZNF692, DCAF17, EIF4G2, TEX13A, RPAP1, ZFC3H1, RGP1, VANGL1, MRPL30, RECQL, CORO1C, HOPX, VARS1, TAF1D, PATZ1, RPLP0, CLK2, SNW1, RPS7, SAFB2, RCC1, EXOSC6, PNISR, LINS1, ATPAF1, UPF3A, EIF2AK2, G3BP1, NUDT16, KCTD18, LACTB2, RBM39, PPHLN1, GPN2, EAPP, UXT, UBA6, GK2, MT-CYB, CNOT2, ELAVL2, ZNF768, SUMO2, MRPL19, ANKHD1, CHERP, SMAD2, NPM1, NMI, ADSL, SLX9, MAD2L1, FNBP4, KARS1, WBP4, PRDM15, CRKL, GPN3, ETNPPL, EPOP, SLC25A14, CPNE2, DDX53, TTC39B, SNRPD3, ISG20L2, SUCLA2, ZNF706, C11orf68, PECAM1, TRIM3, NIPSNAP2, AKAP7, DHX29, TRMT2B, MRPL43, FMNL1, STOX2, CNOT9, ZNF646, SRSF1, THOC2, ASCC2, GEMIN8, PTPRZ1, NOM1, MRPS16, MTERF4, FOXP1, LSM3, SDR39U1, YTHDC2, NAA30, RBM42, ZNF808, WSB2, RPL17, CA1, RSBN1L, CAPN13, EIF2S1, NKTR, POLR3B, PAXBP1, MTG1, ERCC1, RWDD1, MRPS25, GEMIN4, RARS1, PINX1, PAIP1, ZNF770, CARNMT1, EEF1B2, ATG4D, RPS15A, RCC1L, HDGFL2, TTC33, ERMAP, RBM12, ACOT11, MRPS34, TTC7A, EPRS1, MINK1, PIN1, VASP, GCDH, RNF144A, NOL12, UPF1, MRM2, MRPS26, DHX35, NLE1, EIF3CL, RBAK, EPB41L3, SFPQ, CST5, BAZ1A, PXN, CNOT10, CYP2A6, MRPL45, ANKHD1-EIF4EBP3, APOBEC3C, USP9Y, FTSJ3, PRMT1, NKX3-1, RPRD1A, MRPL41, ZNF430, HYAL3, PABPC1L, LSM10, R3HCC1L, TTC31, SIPA1L2, EEF1E1, PURB, THUMPD1, PNPLA5, CENPN, CDK11B, TRNT1, ZNF582, LSM6, DRG2, ACTR3C, TPD52L1, NOL8, PURA, SCAF11, KIF2A, KPNB1, WDR74, SPOUT1, ARGLU1, PRPF31, DDX46, CMSS1, ZNF593, HBS1L, POLR2C, SHQ1, ZCCHC9, OXCT2, DDX27, TSEN2, YBX2, ERRFI1, ZNF143, MRPL49, MRPL27, PGLYRP1, RIOX2, NVL, TMEM184B, APOBEC3D, MRTO4, CCDC86, TRIM56, MRPL37, SNRNP40, AKIRIN1, IBTK, TARBP2, SIRT4, MRPL47, DLX4, DHX9, CYP1A1, EIF3I, OBI1, GTPBP3, GABPB2, EIF2S3, EIF6, URB2, DYNC1LI2, TSR1, TMEM102, SF3B6, OXLD1, SNRPE, HTRA4, CLPP, BCAS2, TRA2B, NEU4, CENPL, RBM38, ZNF274, SUGP2, POLR2D, TEX10, ATP5ME, KNOP1, PDGFB, ALKBH3, TRIM26, TRMU, UBA2, ARRB1, XRN1, FGF10, INPP4A, ZHX1, RPL36, MACROH2A2, SLC25A10, RBBP6, AFF1, CCZ1, PRRC2A, HP1BP3, CFAP45, PAK3, POR, ESF1, PTX3, TLN1, ZDHHC19, ROPN1, HINT1, SLC25A21, CIBAR1, HDLBP, WDR55, MRPS7, DNASE2, SLK, PPIG, H2BC18, CTSD, CELF3, BARD1, RGS8, MS4A7, TRPM3, TCN1, MRPS18A, YARS2, RSBN1, RPL27, MRPL33, CNOT3, ZNF280A, POLR2J, MKKS, RAMAC, SLC33A1, RANGRF, NMNAT1, NOL7, TPT1, C9orf78, RAB3IP, RPL12, RBM19, TFE3, MIF4GD, ZCCHC3, FAM9A, INO80B, HPD, HNRNPCL1, NUP153, PAXIP1, RPL13A, IPO5, NANOS2, EXOSC8, EPHA8, ITLN2, NGDN, NET1, YARS1, DDX50, ANXA4, JOSD1, TSEN34, SOS2, TRMT10B, EIF3G, MRPL2, EXOSC5, MRPL34, TRIP12, MRPL48, NAA10, MKI67, GPATCH4, RIN2, SDCBP, ZC3H18, TSN, GPN1, TIGD7, KRI1, CRNKL1, G3BP2, RPL15, USP36, TRIM25, MTIF2, RPL6, NPL, PUF60, RPL18A, GTPBP6, UTP25, YBX1, THRAP3, RRP8, SMARCA5, KLK3, RPS13, ATXN7L2, ASTN2, NAT16, SRP72, CCDC60, GTPBP1, PIM1, C19orf53, RPL18, RPL26L1, ARK2N, DYNC1LI1, PRPF40A, AASDH, DXO, MYLK4, KRR1, BHLHA15, FBXO9, THAP10, DDX20, NUP210, FEN1, SLBP, LARP1B, TRA2A, ZMAT3, EXOSC9, DNAJC2, FNDC3B, CDC5L, DDX10, PUS7, ZCCHC17, ATP5F1E, TRUB2, PRKD1, GTPBP8, NUP88, LUC7L3, SPTY2D1, RPL10A, C6orf62, ALYREF, MAPK3, ZNF277, MAP1B, ELAPOR2, GPR55, SNIP1, SNN, PAPSS1, MBNL1, CAMK2G, PACRG, PPID, MRPS5, RANBP2, RPL7, ZFR, ORC2, MRPL14, RBM25, BRD4, ZNF433, TAF1B, ZC3H4, EFNA1, MEIOC, RPS12, TAF1C, PLEKHB1, GBP2, MOCS2, LARP7, ERCC5, TUBA8, MRPL20, EXOSC4, EWSR1, RABL6, PRR3, PRMT6, RO60, RPS2, TRIM45, ZNF746, AURKB, ZNF845, ZNF324B, ZNF668, CIRBP, OTUB1, TOP2A, ZCCHC7, N4BP2, PUS1, CRTAP, PAQR4, ZNF512, HNRNPDL, CFAP74, MRPL32, CPPED1, ERCC4, LSM11, MRPL38, MDM2, TRIP4, TPP2, WDR89, YWHAH, EIF4A1, COPRS, TMED10, RRAS2, EEF1A2, RPL35, NPHP4, FRRS1L, GPATCH11, MRPS23, TBC1D10B, BCO1, RPS17, HNRNPA1, LSM7, PRRC2B, NOL6, ZFP37, OR7C1, ZRSR2, GNL2, SMR3B, H1-4, SREK1IP1, ZNF107, LARP6, EEF1G, PDCD7, MVP, NOA1, MRPL1, TENT5A, DHX30, FXR1, CHDH, PARP12, BAG4, RPP40, TIMM8B, GPHN, MRPL53, RBM27, MMP7, KCTD15, ZFP91, SF3B1, NDRG2, TRIP13, FBL, ZC3HAV1, GPX4, GAREM2, POLR3D, STAU2, GABPB1, TIMM8A, USP13, CENPI, SLC25A43, PRMT5, SENP5, SAG, GIGYF1, GLB1L3, TARS1, RTF1, ZBTB38, EXOSC3, ANKRD9, SEMA4B, CRTC2, RPL38, KIAA1143, ITGB3BP, GIP, RPL30, TTYH1, EAF1, PLRG1, TAT, FARSA, GPALPP1, TFEC, NAT10, ACSF2, AKR1B15, ELL2, ZNF169, SNUPN, CTCF, TOP3A, CCDC137, CELA2B, H2AC21, LENG8, GSTZ1, GLE1, ZNFX1, VIRMA, FAM163A, BUB1B, RSRP1, BBX, TENT4B, NOPCHAP1, SIPA1L3, ENO3, CHTOP, ACSF3, KPNA1, CWF19L2, WDR36, DIS3L, SETD2, PLEKHO1, PRPF38B, KLHL41, LACTB, RMND5B, NOB1, RBM3, RBM26, SAV1, HIRA, SRP9, GSPT2, NUP214, RBM8A, RPLP2, CHI3L1, IREB2, CNRIP1, SMYD4, MRPS6, LBR, MRPS18B, DDX23, ZNF48, ZNF800, LDOC1, PNRC1, FAF1, DDX31, RERG, GPX7, HELB, MLLT1, RPL35A, LSM4, ACE2, MTERF2, CDCA7, ZNF624, HARS1, TFB1M, THOC5, DROSHA, RALYL, THEMIS2, MRPL3, GLYR1, NEMP2, CAB39, MCAT, KLF13, CLEC4M, ERFE, DVL3, CSTF2, MKRN2, ZNF579, PRKRIP1, BPHL, MRPS2, BLM, SRP68, PTAR1, MLLT6, MRPS10, CYRIA, AAR2, SRRM1, PNMA6A, MRPL10, MAGOH, SYDE1, U2AF2, DPH2, CHMP1A, HOXD4, H2AX, CTSO, TRIM6, CALU, SNRPN, CRIP2, CSTF2T, UTP15, DARS1, DMKN, UTP23, RPL27A, CD68, RNPS1, ZNF275, XRCC5, ARHGEF17, DMTN, PIP4K2A, CLK4, SLC25A53, ZNF2, RPS19, CYP2E1, RRP15, EIF1AY, TNPO1, SPANXA2, NCOA6, SCAF1, AMMECR1, SLC13A5, DDX21, RPP25L, BRIX1, SF3A1, CCDC117, GATA1, ZNF724, FDXACB1, ZCCHC8, LSM5, PAIP2, EVL, SART1, YBEY, RBM5, WHR1, POLR3A, MRPS33, CSNK2A2, PSMD12, GPR6, PIH1D1, REXO4, RTN4IP1, NAP1L2, NXT2, DBNL, TSSC4, EXOSC2, MRPL44, ELL3, MRPL57, CD2BP2, PAK4, DHX15, MRPS14, XAB2, CLNS1A, MRPL11, POLR3C, CDR2L, NOP2, RPAP2, RPL37A, AHDC1, MTERF3, PPP1R8, POLR3K, UBLCP1, ZNF701, RGS9, MRPS15, ZCRB1, RPL28, EIF3F, SF3A2, CYB5R3, DDX5, RNPC3, ORC3, TNFRSF13B, NOP9, NSA2, DAP3, CERKL, ZNF830, PIMREG, NRDC, BOK, DYNC1H1, KLHL8, POLR2L, HDHD3, CLK3, HEXIM2, RABL2A, URB1, GFM2, MICU3, FAM177A1, EIF3L, ANGEL1, CPNE4, BCLAF1, NCBP1, BNC2, TSPYL2, MRPS18C, SMN2, L3HYPDH, MRPL18, ZNF771, SDHC, RPP25, C1QBP, FCF1, MALSU1, NELFCD, GRSF1, HMGN5, INO80, SEPTIN9, USB1, SH3YL1, RBMXL1, SRRM2, SF1, SRSF10, SUMO3, CENPQ, MRPL13, RTL8A, UBE2O, NSD1, NOP56, TTLL12, NCF2, MRPL55, GPATCH8, CDX1, FTL, MRPL58, AIMP2, TBL3, PRR11, SMCR8, SND1, NFKBIL1, NAP1L4, CENPV, ADK, RTL8B, ZNF354A, TPR, DKC1, CNOT6L, NR1H4, ZNF780A, THOC7, PPP1R3F, EFTUD2, PPP6R3, PABPC1, NOL10, COL3A1, ICE1, SNRPB2, POLR2G, TMEM131L, GTF3C2, LSM2, NAP1L5, DDX43, SF3A3, SH3BGR, BMS1, ANKRD17, STRBP, MPHOSPH10, SEPTIN11, AATF, ABT1, TUBB4B, TUT1, PIERCE1, SURF6, GATB, NUDT16L1, MRPL12, PHRF1, PGAP3, MDC1, BPIFA2, EIF3E, ZNF214, PTPN11, LRRIQ3, TRNAU1AP, CLP1, CRYZ, YJU2, MRPL9, ZNF644, CHCHD2, UBR5, EIF2S2, MRPL51, ESRRA, SYMPK, YTHDF3, CRYBB1, DCAF1, ARHGEF39, ELL, WDR77, HEXIM1, DHRS7B, RIMS4, POP5, FIP1L1, NEMP1, ESS2, CDCA2, DHTKD1, POP7, ZNF326, ZNF496, PAPSS2, NIPSNAP3A, DNMT3A, DDX18, MTHFD2L, PRPF38A, NAP1L1, ZNF70, NCBP3, CDKL3, CGGBP1, ZNF589, GADD45GIP1, MRPL23, NSUN4, ZNF526, FARSB, LUM, RPS16, PHF13, MFGE8, GSPT1, AFF3, DIS3, WIPI1, PPAN, ASTE1, EIF2A, MLLT3, APOH, GCFC2, TBC1D3, RBFOX2, SLC2A2, KHNYN, MBNL3, YOD1, NUP42, PSPC1, CCNL1, RPL14, SPATA2L, SNRNP70, CDC40, EXO1, GAR1, LCOR, SYT2, LSM12, CINP, MRPL24, PARN, ST6GALNAC1, HASPIN, HTATSF1, PBDC1, NOP10, LYRM2, MYEF2, KHDRBS3, ALOX15, KIF23, RSL1D1, RPS18, LARP4, SLC10A2, TAF7, NIP7, TAF1A, MKRN1, IMP4, CCDC97, C18orf21, GUCD1, ILF2, CAAP1, ZNF121, F12, MRPL39, CEBPZ, WRN, CDK12, PIP, PAK6, RSRC1, DDX6, KHDRBS1, TRMT11, CSDE1, DBR1, SDAD1, LLPH, MRPS9, PES1, RALGPS2, SAT2, MRPL52, PC, RPA3, CENPU, ATMIN, RSRC2, CYP4V2, ATP1B2, LPO, DZIP3, RPL26, MCCC1, PBLD, PLOD1, HERC4, HNRNPR, EIF2B4, GMPPA, CIDEC, MRPS24, MBNL2, NXT1, H1-6, ATXN3, BCAT2, FGF9, IDH3G, FRMD4A, URI1, NKAP, DHX38, NME6, NAA16, MRPL4, AEBP2, PKM, GFPT1, EIF4EBP1, MPLKIP, RPS4Y1, NOS1AP, PRMT8, BKGD, APOBEC3F, EIF3D, AURKAIP1, TOP1, CPSF1, ZSCAN31, DDX54, PPM1G, RPS6, SYAP1, CIC, SNRNP27, SNRNP200, DHX36, CMTR2, SURF2, RPL9, RGPD8, ATXN1L, ZNF71, CCNI2, EAF2, FARP1, BLVRB, ZNF7, PRDM5, RBM17, EIF3H, ETFBKMT, ILRUN, DDX51, RBM23, ZNF335, EPM2AIP1, EIF3A, CAPN5, EXOSC10, ZNF189, DYNC1I2, XRCC6, RNASE1, MSX2, CNOT1, SNRPD1, CHST15, NXF1, RBM12B, PYM1, PRPF6
Column: supp_074856.120_Supplemental_TableS1.xlsx-Brannan_et_al_predicted-AARS2
Caption: Supplemental Material

Paper: PMC7430673 (part 1 of 3)
